Paper: PMC8175984
Source: Rummagene, which extracts columns of genes from supplementary tables. Genes are given as human symbols even where the study used another organism, and not in the table's order.

Column: fonc-11-641487.nxml--Id
Caption: regression analysis of the five ERS-related genes in the training cohort is shown in **Table 2**  Multivariate Cox regression analysis of the 5 genes associated with ERS in the training set of TCGA cohortHDGFEIF2S1SRPRBPPP2R5BDDX11
Genes (5): HDGF, EIF2S1, SRPRB, PPP2R5B, DDX11
